Paper: PMC6278553
Gene lists read by software from the paper's tables and supplementary files (Rummagene). Names were converted to human gene symbols, whatever the organism studied; row order is not kept.

Column: or-41-01-0057.nxml--Primers
Caption: standard method, as previously described (15). The list of primers used is presented in **Table II**  List of primers used for real-time RT-PCRCTGFPTHRPIL11SMAD2SMAD3GAPDH
Genes (6): SMAD3 IL11 PTHLH SMAD2 GAPDH CCN2
